Paper: PMC12466866
Source: Rummagene, which extracts columns of genes from supplementary tables. Genes are given as human symbols even where the study used another organism, and not in the table's order.

Column: animals-15-02656.nxml-Table_3-Trait; animals-15-02656.nxml-Table_5-Trait
Genes (7): CSTB, EPM2A, GOSR2, KCTD7, PRICKLE2, SCARB2, SLC7A6OS
